Paper: PMC11872349
Source: Rummagene, which extracts columns of genes from supplementary tables. Genes are given as human symbols even where the study used another organism, and not in the table's order.

Column: JIMD-48-0.nxml-TABLE_2-Gene
Genes (34): MTM1, PLCD1, PI4KB, PLCE1, PIK3R5, PLCB1, PIKFYVE, PI4K2A, PLCB4, PIP5K1C, PIK3CD, FIG4, PLCH1, INPP5E, HYCC1, PI4KA, PTEN, VAC14, ITPR2, PIK3CG, SYNJ1, PLCG2, MTMR2, SBF2, INPP5K, PIK3R2, PIK3R1, OCRL, PIK3C2A, PLCB3, PIK3CA, SBF1, ITPR1, INPPL1
